Paper: PMC10979512
Source: Rummagene, which extracts columns of genes from supplementary tables. Genes are given as human symbols even where the study used another organism, and not in the table's order.

Column: biolopen-13-060323-TableS3.xlsx-HetWT-Unnamed_0
Genes (220): RPLP2, CDIN1, SBSPON, PLPP3, RPL36A, PRRC2C, TRIM24, ECHDC3, PRSS12, MT-ND4L, TMSB10, SLC16A9, ITM2B, H1-3, RPL39, SUMF1, CNIH3, CSNK2B, RPL28, IGDCC3, RPL36, DIAPH3, CTPS2, ABCG2, CXCL12, NINL, ZNF717, CCDC91, RPS12, CYSLTR2, RPS27, RPL14, PKNOX2, BMPER, RNF43, VPS37B, GPC5, COL4A1, ZNF506, CEBPD, DCDC2, NUDT4, RASGRP1, PKIB, ANKRD1, RPL41, PCDH11Y, RPL38, AHNAK, BICD1, DSP, RASSF9, SEMA3E, PLCG2, MT-ND6, RAPGEF5, RPL37, SATB2, RESF1, FRAS1, HACE1, MYO3A, PSMD11, ASPM, GNAS, PRTG, LSAMP, COL6A1, UNC5B, TMEM67, MANEA, CHST15, HSD17B7, STT3B, RCOR3, FZD6, RPL34, ZNF138, RPS28, ARB2A, ZC4H2, CTTNBP2, MAGEH1, TAGLN, CREB5, CBLB, PRKD1, RPL27, TTLL7, AGL, PTPN13, RPS21, RPL37A, SDK1, LYPD6, THBS1, RPS26, CNN2, HEY1, TOP2B, INPP4B, KCNK1, CD55, DKK2, RPLP1, KLF6, RPL27A, CTSV, TMEM178B, MXRA5, ISL1, CDH1, ATP2B4, RPL23, TPST1, RPS15, COL19A1, EPB41L5, PCMTD1, SHROOM3, RIMS2, SLC8A1, GALNT11, ADAM22, SLC2A1, DMD, TSPAN5, ZNF680, ST3GAL6, SLC1A3, SOX5, SPINK5, XKR4, FRY, GREM2, RPS17, CCN2, EGR1, PHF21A, LGR4, FOS, SCN8A, UBA52, RASSF8, FYN, TENM4, MAPK10, CDH11, LHFPL2, BTRC, SSBP2, CNTNAP2, FHIT, LRFN5, EYA2, FRRS1, RPL35A, RPS25, GPLD1, LRRN1, BMP2K, HAPLN1, COL4A2, IKZF2, FTL, ZNF552, ZNF681, PXMP4, WWC1, RALYL, MT-ND5, FOCAD, MT-ND3, MRS2, RPL35, C1orf21, CLCN5, PRKN, LAMB2, HES1, TMLHE, TXNRD2, PTPRZ1, RPS24, APLP2, ENG, FAM20A, CAPS2, TRPM7, ACTC1, RTN4, ZMAT4, CCN1, DISP1, NCKAP5, ANK3, BOC, CALCB, SLC7A2, DOK6, ZNF667, SHTN1, ARHGAP42, DZIP1, ENTREP1, COX7C, KDM7A, MT-ATP8, KCNN2, BNIP3, SLC35F3, GABRB3, GLI3, PRKCH, NTS, OPHN1, L3MBTL4, RPL32, SNTG1, COL6A6

Column: biolopen-13-060323-TableS3.xlsx-KOWT-Unnamed_0
Genes (367): CEBPZOS, ADAMTS12, TRIM38, NCOA7, PPP2R3A, TRPM7, SLC8A1, SPRY4, ZNF592, CHN1, PRTG, WNT5B, UGCG, ZNF587, PRKN, PLD3, C1orf21, DACT1, LYPD6, MET, RYR3, CTSV, PALLD, GPRIN3, IGF1, MRS2, TCF4, CEBPD, NEK9, AMN1, FHOD3, RASSF9, FAM193A, PRSS12, HS6ST3, ATP12A, SEMA3A, DBI, ASAP1, WFDC2, TSPAN5, RGS3, GLI3, EPB41L3, GOLM1, STON2, CDON, ZNF506, RBPJ, TRIM4, KIF5B, ANGPT1, SHISA9, RIMS2, SEL1L3, KDM4B, HOXB6, SOX5, RALYL, BCL11B, LYPD6B, UNC13C, MYOCD, KIF26B, RCAN2, CLINT1, IKZF2, ETV1, FOXO1, ENG, ITGB8, COL4A5, HTR1E, CCDC6, ADAMTS18, DPP10, SETBP1, MAFB, ASPM, PSTPIP2, TMEM200A, STT3B, ACSM3, MGST1, CALD1, ATP2B4, RCOR3, PDE4B, CIT, ANXA4, SH3PXD2A, SGPP1, FSBP, MT-ND3, REXO2, ANLN, KCNK1, SIPA1L1, ANKRD6, ITM2B, ASCC3, WWC1, OPHN1, SDK1, KRT19, SFRP1, UBAP2, RGS5, CDH11, SOX7, PRSS23, KIT, FRRS1, MT-ND4L, UBLCP1, ERRFI1, SGMS1, DIO3, ANKS1A, TBCA, BCAS3, IQGAP2, TRIM24, PRAG1, FBLN1, WIPF1, TMSB10, UBASH3B, ECHDC3, DNAH14, ZNF804A, CLCN5, RASSF8, LDHA, MMD, SLC7A5, GREB1L, ADAM22, DTNA, HSD17B7, MGAT4C, XKR4, PDE10A, NUDT4, SYDE2, RAB30, DENND4C, PLPP1, MXI1, SND1, COL4A2, SSBP2, GREM2, IGFBP7, BRWD1, CHD7, FBXW7, ALK, FAT3, EPB41L5, RASGRF2, PDE4D, FYN, MBD5, CORO2A, LRRC1, RYR1, SLC35F3, SPIN4, MERTK, GABRB3, PRKACB, LHFPL2, SLC25A13, ARID5B, SPRED1, FIGNL2, INPP4B, CDH1, GRHL1, RTN4, GPC5, DSP, SMAD3, HEG1, RASGRP1, FOXO3, ISL1, PARD3B, SLC4A8, COL19A1, RNF168, BTBD9, SPPL2A, PCMTD1, SLC15A1, ZBTB25, PPFIBP1, RESF1, PHF21A, MANEA, RNF43, ARHGAP28, LAMB1, PTPN13, MYO3A, CD55, BZW2, FRAS1, GPT2, SAMD3, SGK1, SHANK2, NABP1, VSNL1, NEDD9, CASD1, PTN, DIAPH3, COL6A6, SVEP1, PARP8, PKP4, LPAR1, SMC4, RARRES2, H1-3, ACKR3, SBSPON, KCNN2, SLC16A10, LRP1B, LRRTM4, ADGRG1, TMEM178B, FAAH2, ANO4, GPLD1, MXRA5, GRID2, ZFPM2, DCDC2, STEAP4, SLC16A1, ARFGEF2, SPARCL1, FREM1, JADE3, CTTNBP2, LRP2, LSAMP, PTPRZ1, ZC4H2, HEY1, BMP2K, SEMA3E, CRIM1, KDM7A, MEIS2, MYO5B, EVA1A, EFHD1, FBXL20, TNFAIP8, MYO10, AGL, FZD6, BCAR3, RPL34, CCNG2, SLC2A1, FANCA, ACACA, TTLL7, LNX1, ACVR2A, PDZRN3, CNIH3, SORCS2, DGKD, LRRN1, SH3BP5, KCNH7, COL14A1, PLPP3, SPINK5, HSPB8, SLC7A2, BCL2, FN1, PKIB, C2CD2, PTPRD, PCDH11Y, FOCAD, CXCL12, DLGAP4, RDX, RPS21, TOM1L1, SATB2, ANK3, TPST1, TENM3, ZNF33A, RAPGEF5, RPL36A, CLEC2D, DOCK4, EDIL3, NLK, LGR4, ZMAT4, RAP1GAP2, ROR1, SERINC5, MT-ATP8, SCN8A, BICD1, PPARG, SLC16A9, ALKBH3, MAPK10, ADAMTS6, PCDH10, GCLM, S100A11, ZC3H12B, CYSLTR2, SHROOM3, RCBTB2, GLB1, EPC1, PDCD4, ADAMTS1, SHTN1, NCKAP5, TNFSF15, CDIN1, LMBRD1, TACC1, GALNT11, PHF21B, TENM4, PM20D2, CADPS, PIAS1, GFRA1, MGA, CALM2, IL17RE, STXBP5, TRPS1, L3MBTL4, VAMP7, SMCHD1, METTL24, ST6GALNAC5, RUNX1T1, BOC, TLE1, EDNRB, UNC5B, RASSF3, NINL, AHNAK, TOP2A

Column: biolopen-13-060323-TableS3.xlsx-HetWT_and_KOWT_Gene_Overlap-Unnamed_1; biolopen-13-060323-TableS4.xlsx-CDX2_and_TBXT_Overlap_-_DEGs-Unnamed_19
Genes (21): TRIM24, PKIB, MT-ATP8, MRS2, ASPM, MT-ND3, SPINK5, WWC1, MT-ND4L, GABRB3, L3MBTL4, RPL36A, SLC7A2, DIAPH3, INPP4B, RPL34, PLPP3, RPS21, TMSB10, GREM2, CEBPD

Column: biolopen-13-060323-TableS3.xlsx-HetWT_and_KOWT_Gene_Overlap-Unnamed_3; biolopen-13-060323-TableS4.xlsx-CDX2_and_TBXT_Overlap_-_DEGs-Unnamed_21
Genes (100): FYN, RALYL, TSPAN5, TMEM178B, COL4A2, RNF43, MAPK10, CXCL12, TRPM7, RASSF9, FRRS1, SBSPON, GLI3, PCMTD1, SLC35F3, XKR4, KCNN2, ECHDC3, C1orf21, SDK1, ZMAT4, FOCAD, GALNT11, ISL1, ATP2B4, PHF21A, SLC16A9, SEMA3E, OPHN1, RESF1, DSP, SHTN1, SHROOM3, RASGRP1, ANK3, AGL, SLC2A1, RAPGEF5, GPC5, CD55, TPST1, RCOR3, COL6A6, CDH11, SOX5, FRAS1, CLCN5, PTPN13, SLC8A1, IKZF2, COL19A1, KCNK1, ZC4H2, SCN8A, AHNAK, BICD1, ITM2B, NINL, HEY1, RIMS2, CTSV, SSBP2, CYSLTR2, SATB2, PCDH11Y, CDIN1, TTLL7, ADAM22, PRTG, LRRN1, BOC, DCDC2, RTN4, KDM7A, ENG, BMP2K, NUDT4, MYO3A, LYPD6, FZD6, HSD17B7, EPB41L5, UNC5B, PRSS12, LHFPL2, MANEA, MXRA5, TENM4, STT3B, PTPRZ1, RASSF8, NCKAP5, PRKN, GPLD1, LGR4, CTTNBP2, CNIH3, H1-3, CDH1, LSAMP

Column: biolopen-13-060323-TableS4.xlsx-CDX2_and_TBXT_Overlap_-_DEGs-Unnamed_4
Genes (8): CTSV, KCNN2, GREB1L, LRP1B, NCKAP5, MEIS2, SERINC5, ADAMTS18

Column: biolopen-13-060323-TableS4.xlsx-CDX2_and_TBXT_Overlap_-_DEGs-Unnamed_11
Genes (15): RPL36A, RPL37, RPLP1, MT-ND3, RPL37A, RPL39, RPL38, RPS28, TMSB10, RPL28, RPL36, RPS27, RPL35A, PRKCH, RPS21

Column: biolopen-13-060323-TableS4.xlsx-CDX2_and_TBXT_Overlap_-_DEGs-Unnamed_13
Genes (8): FBLN1, RPS21, TMSB10, CDON, MT-ND3, IGFBP7, S100A11, RPL36A

Column: biolopen-13-060323-TableS4.xlsx-CDX2_and_TBXT_Overlap_-_DEGs-Unnamed_16
Genes (6): DCDC2, BMPER, DMD, CD55, ANK3, LSAMP

Column: biolopen-13-060323-TableS4.xlsx-CDX2_and_TBXT_Overlap_-_DEGs-Unnamed_18
Genes (6): LSAMP, DTNA, DCDC2, ANGPT1, ANK3, CD55
